Paper: PMC11200654
Source: Rummagene, which extracts columns of genes from supplementary tables. Genes are given as human symbols even where the study used another organism, and not in the table's order.

Column: animals-14-01817.nxml-Table_1-Group
Genes (5): CD1D C6orf47 PRB3 CD1A BAG6
